Source: Rummagene, which extracts columns of genes from supplementary tables. Genes are given as human symbols even where the study used another organism, and not in the table's order.

Genes (9): KCNV2 NPHP4 ADAM9 HYCC1 GPR179 TCTN3 P3H2 EYS PEX5
Column: 12881_2019_780_MOESM2_ESM.xlsx-Sheet1-Other_variants_results_of_Patient_III_1
Caption: two candidate mutations were identified in this family. A heterozygous mutation in GJA8 gene (chr1–14,738,0**2**)  Table S2. Other variants results of Patient III:1. (XLSX 14 kb)

Genes (657): GRM6 TGFBR1 LMX1B PDZD7 IRX5 NF1 NRL MYH9 EPHA2 GUCY2D CEP250 PRPF31 NR2F1 TTC21B ADGRV1 CRYGB CRYGS DCN CEP290 ALDH1A3 RDH12 CYP4V2 SIX6 FZD4 P3H2 SAG SLC24A1 CRYAB SLC6A5 IDUA TCAP SGCB PEX5 USH1C NAA10 EXOSC2 CYP27A1 YAP1 FSCN2 RAB28 MYO5A MYH7 MPV17 MERTK DMPK ELOVL4 NAT2 CYP51A1 OPN1LW COL9A1 VAX1 IARS2 CRYBB1 CLN8 SLITRK6 ARL13B CFH APTX AGBL1 RAB7A MAK CFB MT-ND3 BBS7 SHH HPS6 POMT2 DMD BBS9 CPLANE1 DRD5 CERKL SIX5 NXNL1 ADAMTS18 EFEMP1 PEX1 RNLS MYH2 SLC24A5 TYRP1 ZNF513 TGFB3 ATXN10 BBIP1 RIMS1 FRAS1 GJB1 WDR19 LIM2 CISD2 NEK2 IFT27 CRYBA1 TCTN3 CAV3 ESR1 POC1B IMPDH1 GJB2 ATXN7 HPS1 BLOC1S3 COL6A1 VHL CEP164 SLC2A1 SORD GSTM1 KIAA1549 CNNM4 TMX3 CLN3 GCNT2 EMD PLA2G5 DTHD1 FKRP USH2A CRB1 GPR179 TDRD7 WRN RGS9 SDHA FOXL2 DTNBP1 PRKCG C12orf57 RCBTB1 PITPNM3 FLVCR1 PAX2 SALL2 MAF NPHP1 HMGB3 HPS3 ARMS2 HYCC1 AHI1 B9D1 PRPF4 SMOC1 SGCD ATM RRM2B ERCC5 ITM2B LCAT NOD2 FTO MYO7A CFHR3 BEST1 ERCC3 PEX16 P3H3 TMEM114 TLR6 NMNAT1 DYSF PXDN VCAN ERCC2 CHM GALK1 CLN5 PGR FBLN5 CNBP RHO CRYGD HMX1 PITX3 FTL VIM DRAM2 PANK2 GUCA1A CTDP1 ALDH18A1 CEP78 CLN6 CIB2 TRPM1 CRYGC GMPPB ITGA7 MTM1 CTNNA1 CACNA1F CHD7 RPGRIP1 FOXD3 MAB21L2 MLPH FREM2 DHDDS RGS9BP ASRGL1 GALT COL6A2 TLR4 ADGRA3 HFE TYR MRE11 TMEM216 ITGB3 PGK1 PDE6H HGF CDH23 IQCB1 PCYT1A OTX2 MITF SLC25A4 C2 FOXE3 GPR143 PCARE MIP TTPA BBS5 PDE6C TUBGCP4 RARB GJA1 SPATA7 LTBP2 KIF11 GNB3 BFSP1 LCT ANO5 BBS4 CFHR1 PHYH GDF6 CRX RP2 SLC33A1 MT-ND4L HMCN1 TMEM138 SLC4A11 KIZ CRYBB2 GRK1 MCOLN1 HTRA1 CACNA2D4 P3H4 CNGB1 PEX11B TUBGCP6 HESX1 KCNV2 KLC2 SYNE2 PRSS56 TBK1 DNM1L BMP4 ZNF408 GNPAT EMC1 SLC38A8 ALMS1 CNGB3 TGFBI BCOR PEX3 PLK4 PAX6 RDH5 PDE6G KLHL7 STRA6 FYCO1 GFER TMEM237 PEX5L POLG2 CX3CR1 DNA2 EYS IMPG2 RAB3GAP1 UNC119 ELP4 TMEM231 LZTFL1 BBS2 PIKFYVE MFRP CTNND2 ADAM9 TIMP3 PEX2 RP9 LRMDA TRIM32 PEX14 TGFBR2 PEX7 PDE6D OFD1 RYR1 OPN1SW ARL6 TPP1 VSX1 COL6A3 BBS12 NEUROD1 USH1G SOX10 BBS1 SDCCAG8 SLC45A2 NYX MAPKAPK3 COL11A1 POLG KRT12 FBN1 NF2 ATF6 TPM3 ADIPOR1 LAMA1 OPTC WDR73 EPHA1 PRIMPOL RB1 PABPN1 COL8A2 NDP SREBF2 LARGE1 CRYBA2 IGBP1 GNPTG FOXC1 CFAP418 DHX38 TLR3 SLC26A4 IFNGR1 CLDN19 FXN LMNA MKS1 PDCD2 SPG7 SGCA SNRNP200 VLDLR COL9A2 SYNE1 RECQL4 MT-ND1 CTC1 SALL1 RABGGTB MTTP ATP2C1 PNPLA6 TCTN1 TCOF1 AGBL5 PEX13 PAX3 CNGA1 SLC25A15 PROM1 HEXA TNNT1 TEAD1 WDPCP CSPP1 HPS5 MAPT TMEM67 TMEM98 IFT38 CC2D2A SLC16A2 RD3 HDAC6 DUX4 ADAR ZNF423 FAM161A CACNA1A RNASEH1 CST3 SLC16A12 PEX12 NECTIN3 GSTT1 PRPF6 HGSNAT ATP13A2 WFS1 TRNT1 SCO2 GLI2 TSPAN12 BBS10 SBF2 NEB PRPF3 TBX1 CNGA3 PEX26 MFSD8 SPP2 OR2W3 RPE65 OCRL TINF2 ERBB3 IDO1 SOX2 TTR PITX2 CFAP410 PEX6 NPHP4 PEX10 TACSTD2 CAPN3 PLG CRYBA4 COL18A1 C5AR2 UCHL1 GJA3 AIPL1 COL2A1 ADAMTSL4 CABP4 PRPF8 ROBO3 RAB18 PDE6B EPG5 TFAP2A COL4A1 KMT2D LAMA2 POU3F4 SIL1 DNAJC5 AP3B1 PDE6A CRYBB3 NOG IMPG1 B3GLCT PPT1 ARL2BP KIF7 LOXHD1 VSX2 CHN1 TAT PRPS1 GRN CLRN1 RAB27A SMS OLFM2 RGR TUB NHS ACO2 FKTN ACBD5 PIGL SLC39A5 MANBA MKKS LGR4 MT-ND4 CASK ATOH7 CTSF TK2 JAM3 AGPS MT-ND6 KIF21A SHOX IDH3B NR2E1 MT-ND5 GP1BA PRPH2 RS1 CHST6 ERCC8 ZNF469 RAB3GAP2 ITGA2B HEXB GDF3 VPS13B PEX19 LRIT3 TBC1D24 RP1L1 GUSB CCDC28B C9 HARS1 LRP5 OPN1MW2 RABGGTA LYST RP1 CDHR1 PRDM13 RBP4 HSF4 JAG1 FHL1 TIMM8A PCDH15 ANTXR1 TUBA8 INVS IFT172 MYOC TTLL5 ABCB6 APOE TMEM70 GUCA1B WHRN ROM1 AGK MAN2B1 TUBB3 TCTN2 EYA1 ABCA4 TMEM126A NR2E3 BLOC1S6 MFN2 NPHP3 IFT140 ZEB1 POMT1 CHMP4B ABCC6 ERCC6 RAX2 C3 COL7A1 ARL3 NECTIN1 KCTD7 WDR36 CFI CTSD RAX MTHFR RBP3 SOD1 SNAI2 ZNF644 GSN CNOT9 CFL2 CYP1B1 PRCD TPM2 SEC23A KRT3 CAV1 CAPN5 PLEKHA1 DOCK9 SC5D UNC45B FGFR3 OPA3 FRMD7 RPGR CDH3 HPS4 LCA5 CA4 RLBP1 HK1 SLC7A14 CEP41 GNAT1 TTN MVK ACTB ABHD12 TENM3 TOPORS OAT CRYAA RPGRIP1L KERA DHCR7 OPN1MW ACTA1 POMGNT1 INPP5E TULP1 SLC9A6 SRD5A3 CRYGA FBN2 ASB10 C1QTNF5 SGCG SEMA4A EZR TTC8 TCF4 ADAMTS17 OPA1 HCCS COL11A2 GNAT2 NBAS OPTN MYOT MC1R LRAT MTRFR SELENON RDH11 ERCC4 NTF4 PHOX2A GJA8 ATP1A3 ADAMTS10 MPDZ TBC1D20 BFSP2 OCA2 LRPAP1 UBIAD1
Column: 12881_2019_780_MOESM1_ESM.xlsx-Sheet1-The_panel_of_genes_screened_for_the_family_662
Caption: Patient III:**1**  Table S1. The panel of genes screened for the family (662) (XLSX 17 kb)

Paper: PMC6423883
